Paper: PMC9677906
Gene lists read by software from the paper's tables and supplementary files (Rummagene). Names were converted to human gene symbols, whatever the organism studied; row order is not kept.

Column: 12014_2022_Article_9381.pdf-4-Gene
Genes (6): CCT7, GAPDH, GP5, LDHA, PGD, UQCRC1

Column: 12014_2022_9381_MOESM1_ESM.docx-0-Gene
Caption: extend the research for application and prognosis role, PRM detection was further tested. The 3**1**  Additional file 1: Table S1. Differentially expressed proteins identified in plasma samples
Genes (27): ACTR2, ANXA7, ARPC2, B4GALT1, CAPZA1, CAPZB, CCT7, FHL1, GAPDH, GP5, LDHA, LYVE1, PECAM1, PFKP, PGD, PNP, POSTN, PPIA, PYGB, RAB27B, RAC1, RAP1B, SELP, TAGLN2, TUBA4A, UQCRC1, WDR1
